Paper: PMC11358353
Source: Rummagene, which extracts columns of genes from supplementary tables. Genes are given as human symbols even where the study used another organism, and not in the table's order.

Column: 40259_2024_674_MOESM1_ESM.pdf-2-HGSNAT
Genes (6): HYAL1, LIPA, TPP1, GALNS, GUSB, ARSB
